Paper: PMC5745761
Gene lists read by software from the paper's tables and supplementary files (Rummagene). Names were converted to human gene symbols, whatever the organism studied; row order is not kept.

Column: 4252974.f2.xlsx-up_A_vs_N-Unnamed_15
Caption: A versus N up- or downregulated transcripts  Click here for additional data file
Genes (7): HAPSTR1 HECTD4 PSMD14 KCNQ1 MYT1L MYO1D CD24

Column: 4252974.f2.xlsx-dn_A_vs_N-Unnamed_15
Caption: A versus N up- or downregulated transcripts  Click here for additional data file
Genes (12): TTC32 MCAM ZEB2 TMEM252 ZFP28 LRP1 LRRC1 ZSWIM6 CHRNB2 RLN3 PRR5 TPT1
